Gene lists read by software from the paper's tables and supplementary files (Rummagene). Names were converted to human gene symbols, whatever the organism studied; row order is not kept.

Genes (7): IFIT2, IFIT1, ISG15, CCL5, GAPDH, CXCL10, MX1
Column: jgv-106-02121-s001.pdf-0-Transcripts

Paper: PMC12451633
